Paper: PMC10094153
Gene lists read by software from the paper's tables and supplementary files (Rummagene). Names were converted to human gene symbols, whatever the organism studied; row order is not kept.

Column: ijms-24-06253.nxml--Receptors_and_Cofactors
Genes (8): TMPRSS2, NRP1, LRRC15, AXL, ASGR1, KREMEN1, ACE2, BSG
